Paper: PMC8748689 (part 3 of 9)
Gene lists read by software from the paper's tables and supplementary files (Rummagene). Names were converted to human gene symbols, whatever the organism studied; row order is not kept.

Column: 41467_2021_27651_MOESM5_ESM.xlsx-Supplementary_Data_2-Unnamed_18
Caption: correlation of their expression level with the ESTIMATE immune infiltration score (absolute correlation ≥ 0.**2**)  Supplementary Data 2
Genes (495): ZAP70, ATP1A3, AP1M1, DCUN1D1, FCGR1A, IFIT2, ARHGAP25, CD1C, FYN, SSR4, STING1, DTNBP1, PSMD7, UBD, PFN2, IRF7, KIT, TRAPPC10, CCR2, STAT4, NCBP2, IFIT1, HLA-DOA, IL5RA, HSPD1, HLA-DQB2, PLS3, WAS, ADARB1, CSK, CD9, STAT2, IL2RA, STAT1, GSTK1, ACTB, IPO4, LIFR, JAK3, IRF1, TNF, CD1A, FLT3, CCT4, CD274, PSMB8, UCHL5, IRF8, FAS, KLRC1, FBXO6, CTSZ, VWF, DNAJA2, GRB2, CSF1, PDGFRB, CARD11, PHF11, OAS1, TEK, SLAMF1, ISLR, CXCR4, TSN, CD3G, TAP2, CNNM1, IKZF1, HLA-F, CCR7, DOK1, GH1, CREB3, CD33, KCTD12, CD244, LGALS3BP, KAT2B, VCAM1, PGRMC1, GRIN1, APBB1IP, IL4R, VDR, RPS6KA1, B2M, CD1B, DYNC1I1, ELMO1, NSDHL, RPL37, DHX35, HMOX1, SCARB2, CCR5, HLA-DMB, CD55, CD38, IARS2, MYCN, FASN, RHOA, MBP, TRAT1, CD3E, PVRIG, NFKB1, HSD3B7, PIK3R1, BCL2, FN1, KIR3DL1, MNDA, GTF3C3, SKAP1, FLOT2, ILF2, KDM1A, CSNK2A1, A2M, CD5, BTK, RTN3, PSMD11, YWHAH, STRAP, HLA-E, ITGA4, BTNL8, C1QBP, IFNB1, WDR48, PML, EEF1G, SLC25A3, IRF2, CD79A, STAT5B, CD2, LPAR6, RCN2, GRK5, LILRA3, MYC, CXCL10, RPGRIP1, PAG1, FCGRT, KLRC2, CD86, RAB5IF, GSTM3, TMEM17, NUDT21, MED20, HSD17B12, PIK3CG, BLNK, IFNAR2, NOTCH1, CFLAR, LILRB2, GFPT2, IL7R, VDAC2, SIRT7, SH3KBP1, IL2RG, BAIAP2, INPP5D, CD81, ARRB1, VSIG2, FGD2, IL12A, APOE, TNFSF13B, RPL23, NUP210, IRF9, SPN, SCLT1, PIK3R2, CYFIP2, SNW1, CD74, MLH1, HLA-DRB1, SIGLEC5, USP7, DOK2, PDCD6, GBP1, PDCD1LG2, RPA2, LYL1, FCGR3A, ATP6V1B2, CTSC, KDR, EDEM1, FASLG, GOT2, HLA-DPA1, TRAF2, HLA-DMA, RUNX1, LAT, RAB1A, PRKCZ, YY1, TYROBP, WIPF1, SEH1L, CD8B, HOMER2, FGR, MS4A1, LCP1, LILRB1, FCGR2A, TMEM51, XRN1, TNFRSF1B, STK4, IFNG, TUFM, IL2, SRPRB, IFITM3, ARPC1A, JAK2, PSMD3, HFE, HMGCS1, AP1M2, SIT1, IFI6, YES1, PSMA8, CD3D, NUP62, CD160, TRIM21, KLRK1, SBDS, RFX5, ARRB2, MAPK13, DNAJA1, KCNJ8, PSMD12, FOXP3, CCT7, RAP1A, IFI16, STAT5A, HLA-C, ESR1, KCNMA1, LRPPRC, THY1, KAT2A, CD80, VAV1, TBX21, TREX1, PLAUR, RUNX3, LGMN, RAE1, KIF2A, ILK, HLA-DQA2, HLA-DPB1, PAICS, ANK2, PTPRC, VIM, LCP2, HTR6, TAPBP, PRDM1, PRPF40B, PTPRJ, CD4, DNAJC1, POU2F2, AHCY, CYP1A1, RAB6B, PLCG2, RNF213, MOV10, NLE1, IFITM1, TNIK, HLA-B, KIR2DL3, PARP14, KIR2DS4, POLR2J, PTK2B, PRKACB, CD247, FOXK2, FCGR2C, LAIR1, DYNC1I2, RPL6, TLR9, HCK, NFATC2, USHBP1, PIK3R3, PAK1, BIN2, IDO1, POLR1B, LYN, IRF5, PRKCQ, LMNB1, IFNAR1, ETS1, CYCS, IL3RA, TRAF1, ACACA, TBCE, DARS1, ERAP1, ISG15, PSMB9, USF1, IL2RB, CCL19, PDCD1, CD28, JAK1, RNF2, ITGA8, SP100, CTSS, MAP3K1, SRP68, RBPJ, DYNC1LI2, HLA-A, TLR3, PIP4K2A, SYNJ1, TNFRSF14, HLA-DRA, PLEK, LGALS9, CD68, SPI1, CCT6A, NCKAP1L, IKBKE, CD1D, ARHGEF1, P2RY12, PRLR, ADAP2, F5, ATG4C, GALT, CSNK2A2, KCNA3, GNAI2, UXS1, UBA5, NFS1, PECAM1, CIITA, TRAP1, DDX18, RAB6A, BATF, STAT3, IFNGR1, SERPINA1, IRF4, HSP90AA1, VAPA, TTLL12, COL14A1, PSMD14, SEC16B, DCAF13, AXL, IFNGR2, SLC39A4, CD93, TAP1, HLA-DQB1, CCR1, TP53, POLR1C, TXNDC15, PTPRCAP, FATE1, DYNC2LI1, GHDC, LRRK2, ANXA6, POLD1, KLRC4, STAU1, CD8A, TLN1, CTLA4, ATP1B3, BATF2, NTRK1, GATA3, AHCTF1, HLA-DRB5, ETFA, IL9R, PLCB2, FYB1, HERPUD1, KLRD1, ARPC4, KPNA4, PTPN6, TYK2, DKC1, GFPT1, YWHAE, LILRA1, VMA21, ARPC1B, HEATR1, RIGI, GMPPB, VEGFA, CD79B, TMED2, SOD2, KIR2DL1, KLC1, SAMD9L, RINT1, PDIA2, GTF3C2, IL12RB1, MAX, SOCS1, AHSA1, IFIT3, CA14, AOC3, NMD3, DLD, GRAP2, CD63, IL10, DDX19A, CSF3R, NR2F2, DDB1, PSMC6, LCK, PTPN22, RASSF5, NFKB2, GFI1, ITK, PSME3, HLA-G, GOLGA5, CSF2RB, OLA1, GLRX5, HLA-DOB, POLR2C, AP1S2, TREM2, TLR2, RPL35A, DDX55, GATA1, NCKAP1, ZC3HAV1, HLA-DQA1, SATB1, SLC25A1, CALM3, CEACAM21, CTSD

Column: 41467_2021_27651_MOESM5_ESM.xlsx-Supplementary_Data_2-Unnamed_20
Caption: correlation of their expression level with the ESTIMATE immune infiltration score (absolute correlation ≥ 0.**2**)  Supplementary Data 2
Genes (671): INTS4, H4C8, CTTN, NOTCH1, GCNT2, CD80, BYSL, APEH, PAG1, TAPBP, CASP3, SCARB1, CCL19, ARHGDIA, TMEFF1, SCAP, FASLG, GORASP1, ATP5F1C, A2M, BCAR3, SKAP1, COG4, ARPC2, IKZF1, PCK1, UBE2D1, KIR3DL1, PDIA4, CD81, VMA21, ACTR6, PIP4K2C, TNFSF13B, IKBKE, MYH9, RAF1, PEBP1, HLA-B, GOT1, HBA1, PTPN22, PATZ1, IGF2BP3, POLR2H, YWHAH, RFC5, TNPO1, RAP1A, IFNA17, DCTPP1, HLA-A, IPO13, MPG, IFNA7, TPM3, CTSD, HGS, EPAS1, NRBF2, VHL, FGR, SYNCRIP, UGGT1, RABGAP1, IGHMBP2, CSNK1D, IFITM1, LILRB2, CD160, SH3KBP1, NUDT21, ARHGEF1, RPL22, LYN, FLT3, MYB, FATE1, COL7A1, NFATC1, ARRB1, CALU, TUBA1A, PRKN, IL7R, GFPT2, CD1B, BTK, ITPRIPL1, ADAP2, RPS6KB2, HNRNPAB, IQGAP1, STING1, PSMD13, COPZ2, EGF, COPZ1, KCNA3, TP53, MDH2, GLRX5, IDH3B, S100A11, PSMA1, SPN, ACTR2, ITFG1, PTP4A3, AP2A1, PSMD14, VIM, PSMD6, CTSS, GBP1, P2RY12, IL2RG, SFN, AMFR, H1-2, PIK3C3, EFTUD2, ANK1, TUBA1C, HLA-DPA1, UBE2I, CXCR4, PTPN1, TRAPPC6A, GNAI2, IRF3, SORT1, ATF4, ETS1, PSMD8, ACTA1, IL1R1, AURKB, CTAG1B, PGRMC1, HLA-E, PPP1CA, TREM2, ESR1, GOLGB1, NLRP1, ATP6V1B2, KPNA2, FCGR2A, SHC1, NUP98, VCAM1, CIITA, IRF7, HOXB8, PFN1, HLA-DPB1, SLAMF1, CTSC, RPL27A, TRERF1, RASSF5, IRF5, ARPC1B, CSK, IKBKB, GOLGA4, SOD2, TFE3, PRKAG1, EIF1B, DOLK, LILRA1, NFKB1, PLCB2, UVRAG, COG8, H4C11, KCNA6, NT5E, ATG12, LCK, TM2D3, EIF3L, SPI1, STAT5A, SCFD1, TRAF1, EIF3M, TLR2, IFNG, CFL1, P4HB, RIGI, CEBPA, CCR2, HLA-DQB2, ETS2, TNFRSF1A, NCKAP1L, SAMD9L, FSCN1, ISG15, PSMD12, OSMR, HNRNPUL1, FOXL1, ANXA2, DOK1, IFNA16, AREG, GFI1, CHRNA9, EIF4A2, TNRC6B, NDUFS1, MYC, NFKB2, ARF6, MRPL40, MOV10, CNTROB, RAB6A, SH3GLB1, RRM2, RUVBL1, HLA-DMB, HLA-DQB1, FAS, KNG1, CBL, CD1A, IFNA14, VWF, PRDX3, SPTB, PIN1, IL12RB1, EIF2AK2, FBXW11, CYFIP1, TLR9, NUP214, IRAK1, KLRK1, CD8B, GRB2, LCP2, IL3RA, BATF, HLA-DQA1, SP100, PDGFRB, HECW2, ATAD3A, KLRC2, U2AF2, PTGES3, SEC23A, LAT, LMNB1, IGBP1, RUNX1, GABARAPL2, ANXA1, KLRD1, NCK2, FN1, CD74, GRK5, STK4, RARA, SOX4, PAICS, TRAF2, PML, CHST8, EFNB2, HLA-DRB1, CSF2RB, CD247, RP2, H3C4, ANK3, CD93, TUBA1B, CD3E, VDAC2, IL4R, TYROBP, SH3GL2, MS4A1, PSMB8, TRAT1, DAPP1, FLNC, SUMO4, TTC13, PLAUR, SEC31A, CSF1, ERLIN2, YES1, LYL1, FARSA, IFNAR2, WAS, RGP1, IRF1, H2AZ2, TNF, ATP5PB, PDHB, STAT2, CD79A, SLC25A5, CD33, CXCL10, AKT2, MNDA, CBR1, WBP1, TP53RK, HLA-DRB5, POLR2C, FLNA, RPL7, FLNB, FCGR3A, ELMO1, TNFRSF1B, GNAI1, MSN, KCNMA1, PSMB9, HLA-DOB, JUP, RPS6KA1, GTF2I, SRC, ARRB2, CCND2, H3C6, PRKAA2, NFKBIA, LILRA3, LGALS9, KLRC1, ERBB2, PIAS2, PLCG1, MAPK7, TCTN1, NAA15, PDPK1, CCR7, PEX19, SACM1L, TAP1, GLT8D2, HLA-DQA2, NDUFA9, PTPRC, ATP5F1A, FYN, LPAR6, DUSP3, PHB1, KLHL8, NEK4, CYP1A1, PHLDA3, IRS4, HLA-C, TECR, WDR48, PRMT5, IFITM3, SLC39A11, PSMD10, CD28, HRAS, DOK2, RCC2, SEC24D, LRRC59, DCTN3, FYB1, HLA-DMA, IRF2BP1, AXL, VAV1, RORC, IL9R, PPARA, KRAS, KIR2DL1, ACTR3, RAB14, PSMC3, VAV3, VARS1, HMOX1, ATP1B1, SDHA, GABRE, BAIAP2, DDX19B, KIR2DS4, PRDM1, GTF2E2, RPA3, HLA-DRA, TBX21, CD38, NUP62, AOC3, COPS4, RNF2, PPP6C, HCK, MAD1L1, DYNLL2, ACTR1A, CBLB, PDCD1LG2, EIF1AX, ANAPC5, KDR, BOP1, COG7, MLH1, PLEK, GALT, UBB, ARV1, TANK, PTPRCAP, UFSP2, CTSZ, KLRC4, DNM2, SIRT7, NUP54, BATF2, SPINT2, CD3G, PIK3CG, CASP8, DISC1, FBXW7, CTLA4, PTCH1, H4C16, GRK2, PSME4, IL2, LCP1, PPP5C, SPTBN2, GLUL, PARP14, CD4, CD86, ATP1A1, MYO1C, NRAS, EEF1D, AP1S2, LMNA, HNRNPK, HIVEP2, IRF8, CLIC1, LILRB1, CAPZA1, APOE, PRPF40B, CALD1, TFAM, GAB2, ERP29, PDCD6, FOXP3, SELENON, PCBP1, ZNG1A, LRPPRC, CD9, CD8A, STX6, BIN2, RNF213, B2M, MAGEA1, IGF1R, CDKN2A, CD63, STAT4, LGALS1, NEDD4, IL10, MAGEA6, STRAP, NDEL1, SMAD4, HLA-F, PRKCE, ATP5F1B, EFNB1, PAN2, RBBP8, FABP5, GRIA1, TUBB2A, RPL15, ITGB1, IL2RA, CD1C, HLA-DOA, TRIM21, UFM1, FAM241B, NFS1, PRKAB1, ZAP70, SOCS3, SREBF2, RCC1, GABARAPL1, IFNGR1, HLA-G, TUBB3, ANXA11, CHEK2, AHCYL1, TRAP1, ACO2, CDKN1A, SIAE, KLHDC10, ACTN1, PDCD1, ATL3, MTHFD1, RPGRIP1, DYNC1I1, PYGL, ATP6V1H, PTPN6, CSF3R, TUBB6, SPTA1, PVRIG, H2AX, KPNB1, RAC1, CD2, SUPT5H, ITGA4, PAK1, ITK, SQSTM1, IFNGR2, NIPSNAP2, CEACAM21, ACTB, PSMD11, USP19, PARP2, CD1D, PECAM1, CLPP, LNX1, ANXA6, TCTN3, SGK1, BCL10, PRKAR2A, RAB10, VPS52, HIP1R, FCGR1A, CDKN1B, GRAP2, CD3D, OAS1, IL2RB, IRF4, FGD2, PSMD7, CD79B, WIPF1, PCBP2, KAT2B, SLC1A5, CNBP, CCR5, CD5, NSDHL, GOT2, UQCRC2, DAD1, RAB36, POU2F2, IMMT, PRKCZ, FBXO6, JAK3, HFE, POLR2I, SIRT5, ATP2B2, CD244, LAIR1, ADARB1, ACAT1, LIFR, ARHGAP25, TNFRSF14, PLCB3, GATA2, ARL1, KIR2DL3, PIP5K1B, TAP2, SIT1, ILK, APBB1IP, INPP5D, NSMAF, PIP4K2A, ARPC5, NUP210, IFI6, UBD, EIF2AK3, ATP5PO, IFI16, CD68, ACAT2, IRF9, CCR1, GJA1, KPNA3, PIK3CB, DHX30, SKP1, CYFIP2, CARD11, COG2, FH, TAGLN2, RFX5, DAG1, CORO1C, EIF4A1, H4C13, RUNX3, ATXN1, SIGLEC5, TOP2B, ATP6V1A, RELA, CD44, FCGR2C, PFN2, SERPINB4, ISLR, GNB1, RPL17

Column: 41467_2021_27651_MOESM5_ESM.xlsx-Supplementary_Data_2-Unnamed_22
Caption: correlation of their expression level with the ESTIMATE immune infiltration score (absolute correlation ≥ 0.**2**)  Supplementary Data 2
Genes (1099): RARA, ATP5PO, CAMKK2, MAX, SERPINA1, TSR1, SMAD3, H2AX, ARHGAP25, UBQLN1, NFKB2, PEX19, PTPRCAP, A4GNT, ATF4, ANKRD17, SCAP, GSTM3, DNMT1, IFNA7, PRDM1, NCKAP1L, CCNA2, CBR1, KITLG, PAFAH1B1, FAS, HSD3B7, PATZ1, CPAP, BYSL, CSE1L, PRKCZ, HNRNPA1, SIT1, P2RY12, KIT, RPL13, MAD1L1, SIAE, TLR3, HLA-DMB, ARPC1B, FGD2, CD247, CD8A, LAIR1, KBTBD7, RPS18, GRPEL1, CFTR, PRKAA2, CD38, SP1, NUP133, CNIH2, NCAPG, PCLAF, GJA1, IKBKE, IFI6, ABI1, SMAD4, PRKCE, LILRB1, SPTBN1, CORO1C, PRKAR2A, CCND1, ATP12A, RELA, CSTB, INPP5D, PDCD1, RPS20, HLA-DMA, PSMA6, DOK1, RPS13, PRKN, EGF, TRMT112, RPL12, CDK1, ARFGEF2, LRPPRC, PLAUR, CCNB2, LNX1, XPO7, CD1C, KPNA6, FBXW11, APBB1IP, DYNLL1, RCC2, PRMT5, CDK5RAP3, HIP1R, CENPE, USF2, PABPC1, KAT5, KIF2A, FCGR2C, SH3GLB1, POMT2, CFL1, XRCC3, CUL5, SREBF2, AIFM1, PSMD6, VAPA, HLA-C, HIF1A, SMAD2, UBA52, HECW2, PTP4A3, B2M, OBSL1, MIF, HSD17B10, HSPA4L, GCNT2, TP53, DYNC1I2, SCFD1, IRF4, CAPZA1, AP2A2, GLUL, TRIM21, IRF3, AXL, KAT2B, CUL3, ATG16L1, ACO2, CCL19, PSMB2, EIF2B1, HLA-DOA, CYFIP2, PSMB5, RNF213, SOCS2, POLD1, CDKN2A, PAK1, RFX5, CKMT1B, RRM2, PDK1, ITCH, ATG12, NAP1L1, DDB1, ATP5MG, IRF7, PRKAA1, JUP, IDO1, DHX9, SEC24A, ANK1, EIF3A, ITPRIPL1, KLRC4, ARRB2, RPL27, AP1B1, CBL, KIF2C, ANK3, MCTS1, ATP5F1A, YWHAG, RAP1A, SEC24D, CCR7, COPG2, DDX11, CD1B, NEK4, CARD11, CALM1, RTN3, ZNF207, LAT, AP2S1, DHCR24, LGR4, PFKP, RPL38, PRKCA, EIF1B, CCDC8, TLR9, PSMB4, CSNK1E, ECHS1, ARPC2, YAP1, CTSC, MAD2L1, CSF1, A2M, PLXNA1, HARS1, CD93, NDE1, EPS8L3, ATP1A3, PRDX3, MOV10, IKZF1, SACM1L, PTPN1, PTBP1, CYC1, FBL, UCHL5, IFNB1, IRS4, PI4KA, STRAP, FYCO1, IFIT3, SPTB, SEC61B, HLA-DRA, STAT6, SPN, AP2B1, ALDH3A2, PDCD6IP, HERC2, DLG4, BECN1, PPP4C, SH3KBP1, IL12RB1, YWHAZ, TNFRSF1B, LSM7, EDEM1, CALR, VPS52, ARFGEF1, STAT4, CXCL10, SPTAN1, ANXA2, ARF1, VEGFA, SUZ12, TUBA1B, VDAC2, RPS7, MTNR1A, BCL6, EEF1D, ALDH9A1, RPL23A, BIRC5, LIMA1, LIFR, FOXP3, NEK9, CDK9, HCK, EIF4A1, SLC1A5, VDR, ZAP70, TP73, BTNL8, ISG15, TNFRSF1A, KCNMA1, CUL1, ADSS2, GOT2, PDPK1, CTLA4, PPARA, NOTCH1, ACTN1, PCBP2, RPS15A, E2F4, NUP214, HSPA9, PIP5K1B, AKT2, LTA4H, UPF1, NCK2, JAK2, DISC1, ADAP2, TAF5, SCCPDH, TRIP11, DOLK, OSMR, PNP, PES1, NR2F2, RPGRIP1, DTL, VAV2, CRY1, UBB, EPHA7, STAT1, DARS1, NRBF2, LCP2, PLCG2, CDKN1B, PDCD1LG2, ACACA, CHUK, EIF3B, PSMD13, SLC25A5, H4C11, HTR3C, KLHL8, FH, SEC31A, CD44, TEK, FCGR3A, RAD51, TNF, TFE3, SEC16B, HOMER2, RPLP1, GRB2, FCGR2A, SORT1, WDR11, PPP2CB, PSMD4, TTC13, RABGAP1, IFNAR2, SRD5A3, GOLGA4, PDGFRB, LILRA1, DOCK1, PPP2R1A, NUP50, IFIT2, BAG3, HMGCS1, VCAM1, HLA-DRB5, SF3B2, TFAM, KIR2DL3, TP53BP1, IRF5, HLA-DPA1, EFTUD2, IFNA17, APEH, NCKAP1, GOSR1, HLA-G, HSPA1B, HMOX1, CD9, COG8, TRAPPC10, KIR3DL1, FKBP3, BATF2, MAZ, MAPK8, PCMT1, PSMA8, KAT2A, CLTC, TAPBP, EIF4E, CALD1, AP2A1, DEDD, TUBB6, MCM2, RPA1, CCR1, CHD4, GRAP2, RIGI, ATP5PB, PRPF40B, SIRT7, TMF1, IL9R, AP1G1, SCLT1, PSMA1, PLEK, DOK2, RANBP2, SKA1, ARHGDIA, DERL1, RPL19, TUBB2A, DDOST, FLT3, CRKL, ITGB1, FBXO6, RP2, LDHA, GAB1, CD74, LPAR6, POU2F2, KNTC1, MKLN1, PAG1, PTPN22, BTF3, IFNA14, DARS2, STXBP4, RAC1, HSPD1, SPTA1, RPL11, EXO1, OCRL, CHEK2, CD2, OAS1, HOXB8, DNAJC1, NPM1, GTF2E2, RPL28, HSP90AA1, WWOX, RPGRIP1L, LCP1, CDK2, CDC6, HLA-B, BUB1, TMED9, RNASEH2A, PPP6C, EEF1B2, AURKA, NEDD4, GABARAPL2, XPO6, NDUFS1, RPL18, SAMD9L, RPS11, PYGL, MAP1LC3A, MCM7, NTN1, NDUFA9, P4HB, LYN, RPS9, FCGRT, MLH1, LGALS9, DCUN1D1, ATP2C1, RAB14, HLA-DOB, FLNB, DYNC2H1, PARP2, DAD1, YWHAE, RAB11A, SDF4, PDIA4, GNB1, FBXO5, SOD2, ATP6V1A, GATA3, RFC4, RAB8A, GSPT1, AHSA1, ACTB, APPBP2, RPS5, BCR, RCN2, INSR, RPLP2, TRAPPC6A, FEN1, HDAC3, HLA-DPB1, NASP, PGLS, COPS4, RAF1, CD86, TMEM171, NFKBIA, RPL36A, IL7R, JAK3, LILRB2, RPS27A, PTPN11, CD81, YBX1, CALM3, H3C4, PRKAG2, PLCB3, SRP14, PARP14, NAT10, NUP85, IARS2, CD5, MYB, GORASP1, FAM3C, IPO5, GBP1, EPHB4, VIM, NR3C1, CKMT1A, HNRNPAB, LMNA, FYN, WIPI2, AP1S2, USP7, ATP5F1B, RARS1, RAN, NUF2, CEBPA, LRFN3, CD3E, TUBA3D, KLRK1, CSK, IGF1R, PIK3CG, IFITM3, TAGLN2, CD3G, SPTBN4, MCM5, HSD17B12, RPL23, SLAMF1, CSTF2, NSMAF, GHR, TLR2, TECPR1, MAP3K5, KLRC1, PLS3, CD1A, NDRG1, HLA-DRB1, CD160, CLIC1, YWHAH, TRIP13, IFNA16, HEATR1, NUP62, STX16, CENPA, HLA-DQB2, PSME3, EIF1AX, SUMO4, CDCA8, SPTBN2, PLCG1, CALU, CDC25C, NEDD4L, H4C5, VDAC3, CDC37, TUBA1A, MTOR, FATE1, DYNC2LI1, WDR48, PPIB, RB1, TFAP2C, ACTR2, STAT2, S100A11, E2F1, DDX1, IKBKB, IFITM1, SQSTM1, IL4R, VWF, GOT1, APOE, UXS1, IGF2BP3, RPL37, PHLDA3, LYPD6, SOX6, DLAT, AP1M1, MED20, CEP250, PPIF, TFAP2A, PSAT1, CDK7, ST3GAL4, COG2, FCGR1A, MYCN, CD59, CCND2, ITK, NME1-NME2, IRF2BP1, CD80, CSF3R, RPS3, CD63, PTPRC, NUDT21, HSPH1, SEC61A1, MAPK7, TRAF1, BTRC, ANXA1, PTGER3, SIRT5, RUNX3, TRAF2, PRKAB1, STAM, DUSP3, HINT1, IL2RB, TUFM, DNAJC16, PIK3C2A, MCM6, SPI1, TPM1, CYB5B, IL2RG, IDH3B, CCNE2, RPS14, RCC1, NIPSNAP2, EIF4A2, COG7, IPO13, CEACAM21, SDHA, TXNDC15, TECR, IRS1, BRIP1, USF1, NUP210, RPS2, CYCS, PFN2, CDKN1A, LRRC59, PHF11, SIGLEC5, GATA2, STING1, PRLR, HFE, FAF2, GNAI2, BUB1B, ANK2, UBE2I, ITGA4, MCC, ARHGEF1, UQCRC2, RPS19, ENO1, HTR6, CCR5, NARS1, MDM2, PPP5C, FLT1, GABARAPL1, PECAM1, ATP6V1E1, NUP107, RPL18A, NOP56, BCAR3, GRK5, VTI1A, DAPP1, TRAPPC6B, ARPC3, LYL1, PDHB, PSMA5, HSPA4, MCOLN3, DDX55, RPL27A, SLC25A3, KIF5B, BATF, TAP1, BUB3, KLRD1, TBX21, HSP90B1, STAT5A, VPS53, SSR4, PDHA1, KCNJ8, CEP135, CD28, SUCLG2, TYROBP, CYP1A1, IRF9, TMEM115, CAV1, FBXW7, RAD23A, LIG4, SKP1, ANXA6, LRRK2, CASP8, MTHFD1, ANXA11, CD3D, H3C6, PRL, GLRX5, PTPN6, PA2G4, BSG, UBA1, PDS5B, LILRA3, NT5E, HNRNPUL1, CAD, TRERF1, BRCA1, KLRC2, EED, ENO2, RPS15, NUTF2, MNDA, CTSS, FN1, CD244, AGTRAP, ATG5, HLA-DQA2, UFSP2, IFNGR1, PCBP1, STX6, RPL30, INTS7, RPL10, RPS24, EPS8L1, RPL36, KIF14, INSIG2, GABRE, DLD, RUNX1, VAV3, USP22, BLNK, IL10, ITFG1, CASP3, STAG2, PIP4K2A, IRF8, TLN1, RBBP8, FHL1, ACADM, UBC, SEC23A, ARV1, ARPC5, SH3GL2, NFKB1, TRIB3, SPACA1, RFC2, POU5F1, SH3GLB2, KPNA2, IRF1, GTSE1, ATAD2, PIAS2, TNFRSF14, CYFIP1, IFNGR2, UHRF1, IFI16, TUBB, KCNA3, STAM2, RPL13A, TRIM27, RPL31, BTK, EIF5A, RPS21, CDH2, ATXN1, EZH2, PVRIG, IL3RA, STK4, POLR2D, SLC2A4, EPB41, FAU, SOCS3, KIF18A, IMMT, RORC, DDT, CD79B, PWP2, CCNB1, DNAJA2, FSCN1, RPS8, CISD2, ATM, NLRP1, TREX1, RGP1, KCNA6, OAT, ADARB1, CBLB, SHMT2, OXSR1, RBPJ, IL22RA1, BRCA2, MDH2, PDIA3, PIP4K2C, TMCO6, PCGF2, UBE2D2, MS4A1, UBD, NRAS, BAIAP2, LMNB1, DHX30, HPRT1, TSN, IL2, HUWE1, CD8B, DHX15, RAB2A, SCARB1, FYB1, UBE2K, XPO1, DCTN5, SP100, MYC, DSN1, NDEL1, DHX35, ZNG1A, RAB5C, CFLAR, TRAT1, CCR2, NFATC2, CAPZA2, FOXL1, KNG1, DYNLL2, SOD1, RPS23, MYO10, ERAP1, FABP5, GRK2, MPG, ILK, RPL6, ATP5F1C, GSK3B, CD1D, TAP2, ATP1A1, AP1M2, DTNBP1, HLA-A, TUBA1C, CD79A, PML, PCK1, ANLN, SUPT16H, WASL, TPT1, POLR2K, COG6, SATB1, TMEM33, WIPF1, GOSR2, PDCD5, TMEM17, BIN2, CD68, VSIG2, PON2, FGR, TTC28, PRKAB2, RTN4, ETFA, HLA-DQA1, TPP2, CIITA, NAALADL2, AHCYL1, NF1, PSMB9, TREM2, CTSF, PHB1, WNK1, LGALS3BP, ATP1B1, SLC39A4, RASSF5, RPL35, CD33, IDH3A, RPLP0, TGFA, TNFSF13B, PDIA6, EDA, PSMD7, IFNG, KEAP1, APTX, SMARCC1, PEBP1, MET, TANK, PSMB8, EGFR, PFN1, KARS1, IRF2, PLK1, NFS1, CS, LCK, HLA-DQB1, TCF3, CD4, DAG1, CTSZ, ATE1, KIR2DS4, ELMO1, ETS1, ANKRD28, KIR2DL1, CANX, SND1, MSN, SNRPA, PTK2, FLNA, IKBKG, PLCB2, CNTROB, SCN2B, TRAPPC9, LGALS1, TPM3, RPS25, CDC20, PSMA4, RAD21, RPL35A, TYK2, COMTD1, POLR1D, NCK1, HLA-E, PPP1CC, AURKB, AMFR, FANCI, GFI1, SLC7A3, NR1I2, ERLIN2, IPO7, HADHA, SBDS, FOXM1, USP19, RPS6KB2, KDM1A, HLA-F, VCL, NETO2, H2AZ2, CSF2RB, PFDN5, GNAI1, MBP, SHC1, ATP6V1H, CSNK1A1, CXCR4, ACTR3, MDM4, AFP, ALDOA, FIRRM, YES1, ERBB2, STK24, GTF2I, PTCH1, IL12A, NFATC1, WAS, GAPDH, VAV1, TOP2B, IL2RA, STAU1, IRAK1, FASLG, SNRPA1, CIP2A, MATR3, APP, ACAT1

Column: 41467_2021_27651_MOESM5_ESM.xlsx-Supplementary_Data_2-Unnamed_24
Caption: correlation of their expression level with the ESTIMATE immune infiltration score (absolute correlation ≥ 0.**2**)  Supplementary Data 2
Genes (776): GABARAP, RPL13, MATR3, CSF1, HLA-DPB1, CRK, SOCS3, CLU, NUP43, YES1, STAT2, NUP214, SNRNP200, RBL1, ETS1, SOD2, VPS52, PVRIG, IL10, RNF170, NEK9, MTHFD1, MSH2, OBSL1, RPS17, UBE2D2, YWHAE, PRDM1, PSMB3, ACTN4, EFTUD2, PTK2, TOP1, FCGRT, DHX35, RPL27A, TRAF2, NFATC1, PIK3CG, UBA52, CLASP1, CPSF6, ALDH3A2, UBA5, KLRD1, AKR1B1, SVIL, LTA4H, NCK1, SPI1, GAB1, CCR1, TEC, PDPK1, WDR45, AKT2, PTP4A3, RUNX1, HDAC6, RABGAP1, DYNC1LI2, DHX15, RPS24, PDCD1, STAG1, ATP1A1, SEC61A1, FBXO6, RPL10A, EIF3F, CTSS, PSMB2, RPS15, RPS29, PIK3R1, HOMER2, RAD21, KIF5B, CSTB, SREBF2, H2AX, RIF1, TP53RK, PRKAA1, CD93, PAK1, GOLGA4, PSMA1, SPTA1, IRF5, CUL5, WDHD1, LARS1, DOCK1, CD79A, UHRF1, CHEK2, DYNC1I2, RCC2, P2RY12, NME2, ARFGEF2, CCR5, PRKAA2, UXS1, SCN2B, ACAT1, OAS1, RASSF5, FATE1, SIN3A, MPG, NUDT21, PSMB4, PTPN6, COG3, MAPK8, CYB5B, HLA-DQA2, LRRC59, PSMB9, IRF7, VCAM1, PTPRCAP, FCGR2C, TFAM, PDS5A, RPL38, EXOC5, PAFAH1B1, SLAMF1, DAPP1, CEBPA, IL12RB1, CDKN2A, COG6, HNRNPAB, KIR2DS4, PTK2B, IFITM1, TYK2, KLRK1, MYC, IL7R, LIG4, IL2, ARPC5, BUB1, VAV3, UCHL5, SNRPA, RPS5, EIF3B, HSD3B7, RPN1, VWF, PLCB1, HLA-DOA, PLAUR, PPARA, MS4A1, ISLR, RPL28, XPO6, STAT6, TAP1, JAK3, CD4, CYFIP2, IFNG, CARD11, GCC2, NEDD4L, TRIM21, WIPI2, BATF2, PSMA5, RPS15A, NF1, CAV1, EIF3G, XPO4, BARD1, RPS20, PIP4K2A, HMGCS1, SUCLG2, MKLN1, DYNC2H1, IL9R, COPZ1, ERBB2, SMAD4, SLC39A3, USF2, CD33, RPS14, CDC73, CCR7, ELMO1, GTF2E2, CISD2, PSMB1, RPLP2, MTOR, YY1, DARS2, VAV2, KDM1A, IRS1, LGMN, FABP5, SP100, IL2RA, RDX, SEC61B, WDR11, RB1CC1, FCGR2A, CD3G, IFNA14, PIK3C2A, RPL35, PGLS, KCNA6, CALM3, SSR4, RPSA, HSD17B12, TMEM160, RPL12, UBE2I, ANXA2, USO1, TMED3, EPHB4, GFI1, TNFRSF14, PCGF2, CD68, STXBP4, CD28, TAP2, ATG12, STAU1, BIRC5, PRKN, KIR2DL3, TNFRSF1A, HLA-DPA1, PSMA6, LRRC40, HSPA4L, PPP1CA, IGF1R, IFI16, ANXA6, BIN2, FASLG, PNP, ARL13B, AHCTF1, GBP1, B2M, STAT1, IRS4, NME1-NME2, NEK4, PIP5K1A, PREB, TRAPPC6B, CSF3R, NUP133, PARP2, TYROBP, HINT1, RPL10, SIRT2, GFPT2, PHLDA3, HLA-G, GRK5, LIFR, LCP1, HLA-DRB5, RPL32, PRMT5, RNF213, MDM2, TERF1, IRAK1, TRAPPC3, YBX1, TGFBR1, FGFR3, TKT, SH3KBP1, KPNA5, PRPF40B, ARFGEF1, NDUFS1, ANKRD28, TREM2, AP1G1, ARHGDIA, DYNLL1, ILF3, CEACAM21, YWHAH, CTSD, STX6, WAS, IFNGR2, LAT, RAD23A, BIN3, ARHGAP25, PSMA8, DCTN2, GOLGA2, IRF9, ATE1, RPS26, RIGI, GTF3C3, SF3B1, CFL1, HSPB1, DHX9, PAXIP1, CORO1C, MAX, LGR4, EIF5A, CEP135, HLA-DRB1, POLR3K, GTF2I, GAB2, IKBKE, ATP1B1, CD38, USF1, IKZF1, HSP90AA1, KLRC1, VIM, ARPC2, GLRX5, TUBA1C, MYL6, CEP152, CD1D, RPS18, PATZ1, KBTBD7, TBX21, POU2F2, PPIB, THOC2, SGK1, ACADM, HLA-DQB1, OXSR1, RBX1, ADAP2, TPM3, ITK, PSMC2, STING1, ERLIN2, DOK2, MAD2L2, SIGLEC5, HLA-A, RPS27A, POMC, TLR9, KLRC2, KIR2DL1, UBD, TRAT1, LYPD6, ZAP70, HLA-F, USP19, RPS19, APBB1IP, PIP5K1C, EEF1D, DDB1, NCKAP1L, XPO7, TP73, IPO9, PSMD9, AP2A1, IL2RB, DTNBP1, ZDHHC17, ATF2, EIF4A1, JUNB, WASL, RUNX3, ZNF146, TNRC6B, CD247, TRERF1, LPAR6, RRM2, RPL7A, BCAP31, AGTRAP, GOSR1, PFDN5, HMOX1, PDS5B, RCC1, LYL1, LSM7, FLT3, SMC2, RPS6KB2, HFE, HLA-E, TNFSF13B, FGR, LILRB2, POLD1, PAG1, ERP29, WIPF2, TFE3, ARPC3, VAV1, SEC24D, MYO10, WDR48, SNCA, AFP, TRAPPC1, PRKCZ, LILRA1, FLOT1, CD81, IRF2, NPHP4, CD8A, FOS, CASP3, TREX1, IL3RA, RPS8, RPL37, KCNA3, RPS23, DAG1, IDO1, FGD2, ARRB2, PIM1, AXL, CDK4, PRKCD, UBE3A, SND1, TP53BP1, HLA-DQB2, ADRB2, HLA-DOB, PYGL, SERPINA1, UBE2D1, FCGR3A, JUP, RPS9, RPL30, STK4, CD8B, RPS6KA1, ARHGEF1, FYB1, HARS1, APC, ITGA4, PA2G4, SPN, RPL11, CD44, RFX5, SFPQ, CAPZA1, AURKB, RPS2, EPB41, UACA, YKT6, TUBA1B, RPGRIP1L, PLCB2, PFAS, HERPUD1, MR1, EGF, SAMD9L, RGP1, KIR3DL1, DISC1, CA14, BATF, CD3D, PARP14, RPL19, RCN2, ITCH, POLR2L, WIPF1, GOLGA1, CD74, CTLA4, HNRNPU, CD3E, CXCL10, VPS54, RPL23, IL2RG, PECAM1, DCUN1D1, RPS16, RPL18A, GRK2, RPS11, RAB5IF, PFN1, SIRT7, PSME4, RBBP8, SCARB1, S100A11, GLT8D2, SOCS1, FBXO25, CREB1, INPP5D, MYO19, CIITA, CLIC1, NUP160, TAPBP, RPL37A, TUBB, KLRC4, LILRA3, CD1B, AP2S1, EIF1AX, SCFD1, TUBA1A, NAP1L1, RFC2, BLNK, GNAI1, TRAPPC2L, NPHP1, PML, TPR, SIT1, STAT5A, AP1B1, TAGLN2, SMAD3, NLRP1, SLC39A11, TRAPPC5, DDA1, FLNB, NFKB2, AREG, RAN, POLR2A, CXCR4, EP300, LCP2, FAU, DIABLO, CD244, RPL35A, SPTB, CD80, YAP1, CCL19, BTK, MNDA, RPS3, AP1S2, AIMP1, SACM1L, STAG2, SEC24B, TFAP2A, RPL36, PES1, PRPF40A, GORASP1, TERF2, LRPPRC, COG7, KCNMA1, SAE1, DOK1, FOXP3, CD79B, RAB8A, HLA-C, HCK, GNAI2, IFITM3, CDKN1A, LNX1, PNKD, HLA-DRA, A2M, COPZ2, IPO7, AP2B1, PIP5K1B, CD5, PDCD6IP, EIF3D, CD1A, RANBP2, LAGE3, NCKAP1, RPS10, MCM5, ACTN1, HLA-B, RPL13A, NAALADL2, ACTB, POLR2E, RPGRIP1, PSMC3, HELLS, LGALS9, CYP1A1, CSK, RBBP4, VCL, ISG15, RFXAP, LAIR1, ACTR3, LYN, ANKRD17, SUZ12, APP, CTSZ, GATA1, KLHDC10, TNF, CUL3, TMF1, RPL18, IFNGR1, IPO5, ATP1A3, CCR2, GTF3C2, CALR, GOLGB1, DNAJC16, CTNND1, CD63, ARPC4, IL4R, NRBF2, CD2, PTPRC, RPLP0, PLEK, TRIP11, TMED9, RPLP1, RAF1, TLR2, LCK, COPE, IKBKG, GRB2, SREBF1, ARRB1, ACTR1A, IRF4, HLA-DMB, LGALS1, TOP2B, FCGR1A, CCNB2, GAPDH, WDFY3, SMARCC1, PTCH1, ATP6V1B2, LGALS3, SUPT16H, STAT4, IFI6, DLAT, UNC119, IFNAR2, RPL23A, P4HB, H4C16, H4C11, PSMB8, ZBTB20, MAP3K5, SMC3, GOLIM4, SYK, NUP62, ADSS2, ATP12A, PRKCA, NSMAF, PRKAB2, MYO5A, PSMD13, MYCN, PPP5C, PFN2, IRF8, MCM4, TFDP1, CREBBP, KNG1, POLR1B, PPP1CC, CSF2RB, LILRB1, MYB, RPS12, SQSTM1, PEX19, APOE, CD160, SHMT2, HERC2, PLXNA1, GRAP2, CD86, ITPRIPL1, RPS13, CD1C, PTPN22, RAP1A, STAM2, HLA-DMA, HLA-DQA1, ARPC1B, GLUL, UBC, DDX1, RBPJ, PDCD1LG2, FN1, TRMT112, IRF1, CD82, PPIA, NFKBIA, CENPA, TNFRSF1B, NR2F2
